Source: Rummagene, which extracts columns of genes from supplementary tables. Genes are given as human symbols even where the study used another organism, and not in the table's order.

Genes (7): CXCL10 IL17A GC TNFRSF1B IL6 CCL2 LCN2
Column: 41598_2024_Article_83057.nxml-Table_2-Unnamed_0

Paper: PMC11682382
